Paper: PMC5968840
Gene lists read by software from the paper's tables and supplementary files (Rummagene). Names were converted to human gene symbols, whatever the organism studied; row order is not kept.

Column: medscimonit-24-3024.nxml--Hypermethylated_low-expression_genes
Caption: identified core genes were validated in the TCGA database and results are shown in **Table 4**  Validation of the hub genes in TCGA databaseCDH1DDOSTCASP8DHX15PTPRFGNG4ADCY9NPYADRA2BPENK
Genes (9): POU6F1, RARB, PDE1C, DLG4, CHST3, NPR2, GSTM5, HAAO, KCNMA1

Column: medscimonit-24-3024.nxml--Unnamed_1
Caption: identified core genes were validated in the TCGA database and results are shown in **Table 4**  Validation of the hub genes in TCGA databaseCDH1DDOSTCASP8DHX15PTPRFGNG4ADCY9NPYADRA2BPENK
Genes (7): CCDC59, HDAC1, EXOSC10, DHX15, KRT7, AHR, MKNK2

Column: medscimonit-24-3024.nxml--Unnamed_2
Caption: identified core genes were validated in the TCGA database and results are shown in **Table 4**  Validation of the hub genes in TCGA databaseCDH1DDOSTCASP8DHX15PTPRFGNG4ADCY9NPYADRA2BPENK
Genes (7): SRP9, SNRPB2, CCDC47, ISG20L2, TUSC3, AHCY, CDH1

Column: medscimonit-24-3024.nxml--Unnamed_3
Caption: identified core genes were validated in the TCGA database and results are shown in **Table 4**  Validation of the hub genes in TCGA databaseCDH1DDOSTCASP8DHX15PTPRFGNG4ADCY9NPYADRA2BPENK
Genes (7): RALBP1, SEC61G, SLC25A5, KRT17, KRT8, GDF15, VAMP8

Column: medscimonit-24-3024.nxml--Unnamed_4
Caption: identified core genes were validated in the TCGA database and results are shown in **Table 4**  Validation of the hub genes in TCGA databaseCDH1DDOSTCASP8DHX15PTPRFGNG4ADCY9NPYADRA2BPENK
Genes (7): KTN1, PTPRF, B4GALT4, ARHGDIB, ARHGEF18, FAM3C, MRPS15

Column: medscimonit-24-3024.nxml--Unnamed_5
Caption: identified core genes were validated in the TCGA database and results are shown in **Table 4**  Validation of the hub genes in TCGA databaseCDH1DDOSTCASP8DHX15PTPRFGNG4ADCY9NPYADRA2BPENK
Genes (7): S100A8, LYPD3, MARCKSL1, SFN, SPINT2, MAPK13, GFUS

Column: medscimonit-24-3024.nxml--Unnamed_6
Caption: identified core genes were validated in the TCGA database and results are shown in **Table 4**  Validation of the hub genes in TCGA databaseCDH1DDOSTCASP8DHX15PTPRFGNG4ADCY9NPYADRA2BPENK
Genes (7): SPINT1, TIAM1, CASP8, TRAK1, MAP7, ENOSF1, KRT19

Column: medscimonit-24-3024.nxml--Unnamed_7
Caption: identified core genes were validated in the TCGA database and results are shown in **Table 4**  Validation of the hub genes in TCGA databaseCDH1DDOSTCASP8DHX15PTPRFGNG4ADCY9NPYADRA2BPENK
Genes (7): DHCR7, TOM1L1, KRT20, KDELR1, PTK6, CYB5R2, LYN

Column: medscimonit-24-3024.nxml--Unnamed_8
Caption: identified core genes were validated in the TCGA database and results are shown in **Table 4**  Validation of the hub genes in TCGA databaseCDH1DDOSTCASP8DHX15PTPRFGNG4ADCY9NPYADRA2BPENK
Genes (7): IDH1, ERBB3, ID3, EPHA1, CASP6, SH2D3A, FXYD3

Column: medscimonit-24-3024.nxml--Unnamed_9
Caption: identified core genes were validated in the TCGA database and results are shown in **Table 4**  Validation of the hub genes in TCGA databaseCDH1DDOSTCASP8DHX15PTPRFGNG4ADCY9NPYADRA2BPENK
Genes (7): TBX3, MYO10, GNA15, HSD17B4, BPHL, SERPINB5, S100A11

Column: medscimonit-24-3024.nxml--Hypomethylated_high-expression_genes
Caption: identified core genes were validated in the TCGA database and results are shown in **Table 4**  Validation of the hub genes in TCGA databaseCDH1DDOSTCASP8DHX15PTPRFGNG4ADCY9NPYADRA2BPENK
Genes (8): TRAM1, HMGN1, CSNK1D, DDOST, GRSF1, SCAP, SLBP, KDELR2

Column: medscimonit-24-3024.nxml--Hub_gene
Caption: identified core genes were validated in the TCGA database and results are shown in **Table 4**  Validation of the hub genes in TCGA databaseCDH1DDOSTCASP8DHX15PTPRFGNG4ADCY9NPYADRA2BPENK
Genes (10): CDH1, DDOST, NPY, GNG4, ADCY9, DHX15, CASP8, PENK, PTPRF, ADRA2B
